Paper: PMC13274570
Source: Rummagene, which extracts columns of genes from supplementary tables. Genes are given as human symbols even where the study used another organism, and not in the table's order.

Column: v1.xml-TABLE_3-Blood_group_system
Genes (9): ACHE B3GALNT1 BCAM CR1 ERMAP ICAM4 KEL RHAG SLC44A2
